Paper: PMC10739511
Source: Rummagene, which extracts columns of genes from supplementary tables. Genes are given as human symbols even where the study used another organism, and not in the table's order.

Column: 701_2023_Article_5832.nxml--Protein_name
Caption: in obstructive hydrocephalus (Fig. 3, right panel): ceruloplasmin (CP), cathepsin D (CTSD), coagulation factor **5**  Acceptable predictors of responders/non-responders of surgical treatmentSELENOMSERPINF1F5SERPINA3FN1CTSDSIAEHEXBCPHPX
Genes (10): CP, CTSD, F5, FN1, HEXB, HPX, SELENOM, SERPINA3, SERPINF1, SIAE
